Paper: PMC4438576
Gene lists read by software from the paper's tables and supplementary files (Rummagene). Names were converted to human gene symbols, whatever the organism studied; row order is not kept.

Column: 40478_2015_Article_211.nxml--Symbol
Caption: target transcripts that were consistently overexpressed greater than the 66th percentile in ACP (Table **2**)  Top 20 therapeutic target genes overexpressed in ACP compared to normal brain tissues and a variety of CNS and peripheral malignanciesMMP12SHHIL2RBLCKEPHA2AREGPIK3CDIL6RMMP9EPCAMSRCMUC1ERBB3TNFSF11MAPK14PTGS2RRASPSMB1EGFRCD52
Genes (20): RRAS MUC1 MMP9 IL6R SRC CD52 EPCAM PSMB1 AREG TNFSF11 EGFR MAPK14 ERBB3 IL2RB EPHA2 PIK3CD SHH PTGS2 MMP12 LCK
